Source: Rummagene, which extracts columns of genes from supplementary tables. Genes are given as human symbols even where the study used another organism, and not in the table's order.

Genes (15): B3GALT4, BCAN, GABBR1, GTF2I, HLA-DRA, IER3, LILRA5, LST1, LY6G5C, POLR1H, PPP1R11, PRKAB2, PRSS50, RNF5, TRIM26
Column: v1.xml-Table_1-Transcript_name

Genes (10): CLCN5, CUX1, FCAR, GGT1, HLA-DOA, ME1, REL, RNASE3, SGMS2, VNN2
Column: v1.xml-Table_3-Discovery_dataset_the_RNA-seq_dataset

Genes (23): ACTN4, APP, ARHGEF2, BCL2L13, BCL6, BID, BNIP3L, CIDEB, HIPK3, IKBKG, MYD88, NCSTN, NLRC4, NLRP12, NLRP3, NUP62, PEA15, RXRA, STK17B, THBS1, TLR4, TRIO, XIAP
Column: v1.xml-Table_7-Gene

Paper: PMC4767619
